Paper: PMC9296070 (part 8 of 21)
Source: Rummagene, which extracts columns of genes from supplementary tables. Genes are given as human symbols even where the study used another organism, and not in the table's order.

Column: cd-21-0291_supplementary_table_4_suppst4.xlsx-GBM059-1-Ensembl_Gene_ID; cd-21-0291_supplementary_table_4_suppst4.xlsx-GBM059-1-Gene_Name
Caption: Click here for additional data file
Genes (20): MAP3K6, SCN1A, SPEN, ITGA9, OR13C4, RBM20, NUDC, KBTBD3, ANK2, ALPI, GLT8D2, TIPARP, C10orf71, SERPINA10, MCF2L2, PREX2, HMGB2, MYH11, NOBOX, ADGRB1

Column: cd-21-0291_supplementary_table_4_suppst4.xlsx-GBM059-2-Ensembl_Gene_ID; cd-21-0291_supplementary_table_4_suppst4.xlsx-GBM059-2-Gene_Name
Caption: Click here for additional data file
Genes (50): MYLIP, PREX2, SPHK1, ITGA9, LTV1, BPI, SERPINA10, NUDC, OSMR, OR13C4, VNN2, ANXA8L1, NOTCH3, SPEN, TIPARP, CALCOCO1, CACNA1C, MYH11, ALPI, NR2F1, ENGASE, SPAST, EPB41L3, KHSRP, OTOP1, RBM20, GRK3, SCUBE2, AKAP6, FARP1, SCN10A, ADGRB1, MCF2L2, MRGPRX3, C10orf71, RBMXL1, NOBOX, PTEN, SOX9, CPXCR1, RGS21, MAP3K6, ANK2, IQCB1, THEMIS, KIF2B, SCN1A, UGT2B11, PGAP2, ANXA8

Column: cd-21-0291_supplementary_table_4_suppst4.xlsx-GBM059-3-Ensembl_Gene_ID; cd-21-0291_supplementary_table_4_suppst4.xlsx-GBM059-3-Gene_Name
Caption: Click here for additional data file
Genes (14): PTEN, PREP, RBMXL1, SOX9, THEMIS, KHSRP, HAL, NOBOX, SPHK1, LZTR1, GAB2, OSMR, AKAP6, MCF2L2

Column: cd-21-0291_supplementary_table_4_suppst4.xlsx-GBM062-1-Ensembl_Gene_ID; cd-21-0291_supplementary_table_4_suppst4.xlsx-GBM062-1-Gene_Name
Caption: Click here for additional data file
Genes (52): TAF7L, RAG1, VPS13A, LENG1, ANKRD24, PAX3, ARHGAP4, JAKMIP1, AMER1, CRTC1, SHROOM3, BMP15, IDH1, MS4A10, HS6ST3, RTN2, KCNJ15, SOCS1, IDS, PROSER3, RARRES2, GPR119, FER, PRDX4, ITPRIP, FUBP1, BCL6B, YY2, ADGRL2, ANKEF1, ITGA1, NUMA1, WHRN, ACTRT1, SMARCA4, GLRA2, OR4Q3, IQGAP3, REEP6, LRRC7, TBC1D25, MALRD1, BIRC3, HNRNPL, AXIN1, SPDYE4, ZNF507, FHIT, LRRC1, CCN1, DENND6B, DLG2

Column: cd-21-0291_supplementary_table_4_suppst4.xlsx-GBM062-2-Ensembl_Gene_ID; cd-21-0291_supplementary_table_4_suppst4.xlsx-GBM062-2-Gene_Name
Caption: Click here for additional data file
Genes (48): KCNJ15, TEF, ANKEF1, TBC1D25, CCN1, LRRC1, PANX2, ZNF507, FHIT, MSN, RAG1, HS6ST3, GLRA2, SPDYE4, SHROOM3, SPRY3, WHRN, IL2RG, SOCS1, ARHGEF17, ARHGAP4, ANKRD24, HTR1D, CRTC1, MS4A10, ITGA1, FREM2, SMARCA4, BCL6B, ACTRT1, CSDE1, JAKMIP1, ABCA7, AXIN1, FER, IDH1, ADGRL2, NUMA1, YY2, PAX3, GPR119, OR4Q3, RARRES2, MALRD1, LRRC7, PRDX4, FUBP1, VPS13A

Column: cd-21-0291_supplementary_table_4_suppst4.xlsx-GBM062-3-Ensembl_Gene_ID; cd-21-0291_supplementary_table_4_suppst4.xlsx-GBM062-3-Gene_Name
Caption: Click here for additional data file
Genes (47): STK39, ARHGAP4, SPDYE4, RYR2, VPS13A, FHIT, KBTBD3, FER, OR4Q3, CRTC1, ADGRL2, DENND6B, CCN1, SOCS1, MALRD1, PRDX4, LOXL2, SHROOM3, NUMA1, POLI, JAKMIP1, OR5D13, LRRC1, HS6ST3, PAX3, GLRA2, FUBP1, WHRN, ANKRD24, BCL6B, ZNF507, ACTRT1, GPR119, IDH1, YY2, RARRES2, RTN2, LRRC7, KCNJ15, ITGA1, SMARCA4, RAG1, BMP15, ANKEF1, MS4A10, AXIN1, TBC1D25

Column: cd-21-0291_supplementary_table_4_suppst4.xlsx-GBM063-1-Ensembl_Gene_ID; cd-21-0291_supplementary_table_4_suppst4.xlsx-GBM063-1-Gene_Name
Caption: Click here for additional data file
Genes (36): CELF3, PIK3CA, ZNF770, ACVR1, ABHD15, PDGFRA, OR2M4, DNAH7, RBBP6, SLC12A3, DTX1, GCN1, SPACA1, SYT17, ALPP, WDR64, CLEC4G, RANBP2, HLA-DOB, CNGA3, SSC5D, TSPY3, SLIT3, PAF1, MAS1, LYSMD3, CSMD2, OR52K1, PCM1, NEIL3, SLC44A1, OR8S1, NSD3, H4C7, MPL, AHCYL1

Column: cd-21-0291_supplementary_table_4_suppst4.xlsx-GBM063-2-Ensembl_Gene_ID; cd-21-0291_supplementary_table_4_suppst4.xlsx-GBM063-2-Gene_Name
Caption: Click here for additional data file
Genes (34): ACVR1, NEIL3, DTX1, PIK3CA, SSC5D, RANBP2, PCM1, LYSMD3, CNGA3, RBBP6, HTATSF1, PAF1, SPACA1, ZNF770, AHCYL1, SLC44A1, ALPP, CLEC4G, ABHD15, SLIT3, WDR64, SYT17, MAS1, CSMD2, GCN1, OR8S1, H4C7, CELF3, TSPY3, HLA-DOB, OR52K1, NSD3, DNAH7, MPL

Column: cd-21-0291_supplementary_table_4_suppst4.xlsx-GBM063-3-Ensembl_Gene_ID; cd-21-0291_supplementary_table_4_suppst4.xlsx-GBM063-3-Gene_Name
Caption: Click here for additional data file
Genes (6): HLA-DQA2, LURAP1L, CASP8AP2, DNAH7, CEP350, OFD1

Column: cd-21-0291_supplementary_table_4_suppst4.xlsx-GBM064-1-Ensembl_Gene_ID; cd-21-0291_supplementary_table_4_suppst4.xlsx-GBM064-1-Gene_Name
Caption: Click here for additional data file
Genes (22): SPAG17, CASS4, KLK13, PDE1B, NEURL4, NLRP5, IFFO1, CT45A9, CRISPLD1, TMEM201, RFX6, SLIT3, PTPN14, ARID2, GRIP2, OR52N5, DRD4, MMP13, TMEM219, MALRD1, CAMTA1, JPH3

Column: cd-21-0291_supplementary_table_4_suppst4.xlsx-GBM064-2-Ensembl_Gene_ID; cd-21-0291_supplementary_table_4_suppst4.xlsx-GBM064-2-Gene_Name
Caption: Click here for additional data file
Genes (15): PTPN14, KLK13, NEURL4, PDE1B, TENM2, TMEM219, GRIP2, MMP13, JPH3, CASS4, CRISPLD1, MALRD1, TMEM201, SLIT3, IFFO1

Column: cd-21-0291_supplementary_table_4_suppst4.xlsx-GBM064-3-Ensembl_Gene_ID; cd-21-0291_supplementary_table_4_suppst4.xlsx-GBM064-3-Gene_Name
Caption: Click here for additional data file
Genes (17): NEURL4, JPH3, HCN4, TMEM219, MMP13, CRISPLD1, SLIT3, GPR12, IFFO1, MALRD1, TMEM201, CELF4, CASS4, PTPN14, GRIP2, PDE1B, OR52N5

Column: cd-21-0291_supplementary_table_4_suppst4.xlsx-GBM065_Re-1-Ensembl_Gene_ID
Caption: Click here for additional data file
Genes (688): RUNX1, ZNF253, TEP1, SLC16A6, TMPRSS5, FAM135A, BCL7A, CHST7, CARNS1, VSIG1, HNRNPA1L2, ZNF532, RGL3, TRPC3, RHBDL3, CFAP91, FLACC1, CDH23, COL28A1, AOX1, SPTB, UGT1A1, ZDHHC23, LPAR3, JMJD1C, FZD9, SUPT5H, TPM3, TBL1XR1, SIRPD, QRICH2, C11orf58, TET3, KCNH7, SYT16, SIRT3, CSMD2, TRPC4, NTN1, DUSP14, ARMC2, CDK12, SLC12A7, ZNF576, MAP2, AREL1, NCOA6, CFAP100, CDC42BPG, STXBP3, CHPF2, DCHS1, MYSM1, IPO9, PTGR3, FAT2, AEBP2, BDNF, OLFML1, RPRD2, TULP4, CCT6A, EIF3F, NOL8, TUT7, RNF19A, ZNF407, PCDH12, FBXW2, PIWIL2, KYAT1, SERTAD1, REN, CTU2, MAGEB1, ANKH, MTMR4, NMNAT1, ADO, MAML3, FMO4, DENND4A, PRPF8, DEF8, RBFOX2, THRA, CHST8, CDKN1C, SORBS1, ASAP3, ZNF689, DLG4, CHKB, ZSCAN10, EMSY, CARD10, OR1L3, SECISBP2L, UBA1, TRAPPC6A, MYADML2, TAF1B, RGPD3, VWA8, FMNL3, OR4D1, BCORL1, PCDHGA1, DYNC1I1, FLNC, PMEPA1, TMEM214, INPP5F, ALG9, ARHGEF2, CATSPERT, SFTPC, LRRC74A, OTUB1, PRKD2, CREB3L2, LRP2, TSEN54, NPR1, LCN10, IFI16, HOXA7, GDF15, PCDHGA9, DAPP1, FNIP1, TIMD4, PLXNA2, TAF1C, ZNF175, SATB2, PM20D1, CFAP44, RBBP5, CHD1L, PODXL, HDHD5, PRPF3, ITGB4, CPAMD8, HIVEP1, FOXC2, APBB3, XPNPEP2, TMEM147, KBTBD3, SZT2, ASTN1, ZFYVE26, ZBTB26, HOOK2, CSPG4, CLASP1, C1QBP, FKBP4, MFN2, MSH6, RAP1GAP, TAB2, SLC60A1, ZBTB24, GNA15, ZDHHC13, BECN1, MED23, OPLAH, SKIC8, FRMD7, LIMK2, KLK2, CLCNKA, FANCI, NCKAP1, TCTN2, BFSP1, ZNF629, VPS45, CRTAM, JPH3, ACSL3, TWIST1, EGR3, MYO7A, PLEKHM2, BRINP2, XXYLT1, IRX2, ITIH4, RPS13, VIT, SP3, ACVR1B, PCDHA1, TRAT1, MX2, DYRK3, SLC22A8, SIM1, SLC12A4, EPHX3, TUBG2, NAV2, CSGALNACT1, KCTD15, A2M, NF1, PCDH19, PPCS, ERCC5, SLC6A12, IFT140, GALR3, KANK1, MUC17, PLCB1, PTCD1, VCAN, ATL1, TRABD2A, SYNJ2BP, GCKR, LSMEM1, SEC23IP, MEX3D, MAP3K9, HSF1, ZCWPW1, SPANXN1, TNFRSF9, AMPH, SOAT2, PRND, PCDHGA3, KMT5A, AFF2, GUSB, MYH6, NINL, ITPR3, STK11IP, LPL, KIF2B, EXD2, CREB3L1, SIPA1L2, PAX3, SLC27A4, SH3PXD2A, WDR26, SBF1, ROBO3, SBF2, OSBPL1A, ZNF140, REPIN1, CRMP1, ERCC6L, GGN, CASKIN1, ATP2B3, PLEC, MYT1, PPP1R12C, PCDH11X, E2F2, MUTYH, GABBR1, LAMC1, ASB9, UNC5C, TENT4A, ANKMY1, NR2C2AP, ACTL7B, KASH5, PUS1, NFKB1, PTPRT, TSPOAP1, RGMB, DEF6, ITGAX, PCDH8, NRXN3, ITSN1, ITGA7, CNTNAP3, COL27A1, AKAP12, DDX42, OLFM3, CCDC120, PPFIA2, ADRM1, NHERF4, OTUD6A, FLYWCH1, SHC2, LHX2, FAM43B, MROH7, NRTN, MINAR1, SLC35D2, MRPL19, FER1L6, FOLR3, CC2D1A, TRAPPC8, CFAP410, HIF3A, CHD8, ZNF646, PHYHIPL, GMIP, RXFP3, OR9A2, CPM, CEP192, KIAA1217, BSN, FOLH1, ARMC9, SGMS1, NHSL2, TYSND1, ZNF33A, NRP2, SETD4, CCKBR, PARP12, COL18A1, GHDC, XYLT1, IL23R, ADAM8, ARFGEF3, SON, MAFA, MAN1B1, GUCY1A1, PKDCC, SPATA4, IER5, PPFIA4, ZMIZ2, PPP1R15B, NKTR, LPAR4, SUGP2, CCNA1, HS3ST3A1, CLU, IL36A, SOX5, NEDD4, HIP1, LRRC8B, MTSS1, ARHGAP27, LGI4, SLC9A3, PDK4, PPARGC1B, ATXN2L, PTPRU, SIRT5, ECEL1, NDUFS2, FSD2, LDB2, ADCY2, PMF1-BGLAP, FGFR2, ECE2, LIN7C, EPN1, KMT2E, PCDH1, LMO7, ACTRT2, METTL3, C11orf16, KIAA1549, GATAD2A, GALNT10, CHST3, YARS2, ANOS1, SQSTM1, GBX2, SRMS, GTF3C5, ZNF268, NSUN5, TOP1, MKRN3, URB1, CCDC71, ALDH4A1, NIM1K, TNK2, ATRX, SP100, THAP9, SMC3, GGT6, PVRIG, FAM120C, TP53, SLC25A10, GMEB2, CTBP1, ANKRD44, SRRM4, SPTLC1, DGLUCY, CRYBG1, ATP6V1B2, RASIP1, DENND5A, TRIM56, NUMBL, STK11, SHOC1, CENPE, EFR3B, RPS18, SYNE2, TMEM200A, ZNF746, NR2F1, LACTB2, TCEANC2, OSBPL11, CCDC144A, CDH17, FASLG, NIPSNAP3B, ZGRF1, PKD1L1, TM9SF2, MANEAL, AGAP3, RASAL2, CYP2J2, SLC39A8, GABRG2, FNDC3A, NECTIN2, A2ML1, SLC25A21, RANBP2, MMP15, KPNB1, ACBD4, ADGRB3, SLC24A5, HTR1B, LEFTY1, UBR4, SCN8A, AGO2, NCOR1, SEMA4A, SRPK2, YBX3, LPIN3, NDUFAF3, USP10, MAPK8IP2, ZSWIM8, SEPTIN3, SLIT3, DAB2, PTPN23, ACSS2, ASPHD2, ZFP30, TMEM219, CRB2, ACTL9, PHF14, PCDHA3, NUDT13, SMARCA4, GNPDA1, BBS4, ORC2, MYBPHL, ZNF638, FFAR4, TTC28, ZFYVE16, DOP1B, MIDEAS, GAB1, NUMA1, FYRD1, EPB41L4B, RNF213, ADGRL2, RCL1, DISP3, ALS2, ACACB, SEC23A, TTLL5, ESRP2, MADD, WWC1, ANKHD1, EGFLAM, LIPE, TSPAN2, CHRNA9, SMURF1, SEC24C, FHIP2A, ARHGAP6, ARL6IP6, MLXIPL, HERC3, SEPTIN4, NR2F6, DMXL2, FCMR, WSCD1, MRPL53, ABCB4, DYNC1H1, ZC3H12B, POU2F2, HCFC1, APPL1, BEST3, NLRP1, CARD8, SSTR5, SLF2, UBXN11, ELMO1, TXLNA, NECAB3, PIK3CD, HOXD9, KDM3B, TTYH2, PER3, MYO1G, KHNYN, ZNF776, TLR4, SPTBN1, LNPK, BTBD18, HRAS, ZNF236, BAIAP2L2, FHOD1, EPHB1, HSPA6, BCL2L2, DZIP1L, H2BC14, TUBB8, PCDHAC1, STX10, HIRA, FAT4, ADRA2A, SYT13, IQGAP1, MMP14, TAF1L, YTHDF1, SYNE1, RAB3C, PCDHGC3, EHBP1L1, ZNF385D, AP5B1, TMEM150C, IRAK4, PPP1CB, EPC2, GGA3, PKNOX2, CACNA1S, KLHL5, PANX2, NOD2, SORCS2, SH3RF2, C1QTNF5, NOP14, MROH2B, GPATCH2, UPP1, SULT6B1, DHX37, LRMDA, FASN, NIPA2, SOCS1, AKAP11, GRM5, SULT1C4, COL6A3, MTHFD1L, DST, CGAS, CDA, OR51S1, ANKS6, TELO2, LAMA5, PTK2, SCNN1G, IGDCC4, METRNL, ATP6V0A2, RFC1, HSPG2, COL26A1, ATN1, DDX59, LURAP1L, ADRA1B, NDUFAF2, IPO4, IRAK1, PAX4, NUP107, CBARP, ZXDB, BCAN, SCYL2, ERBB2, REXO5, SNCAIP, CALHM1, TPO, NKIRAS2, POU3F4, STIM1, TJP3, NANS, DDX55, BUB1B, ITGA3, SPATA7, CDC42EP5, POLR1A, PAK1, SMG1, ZNF202, KCNK6, TGM6, ASPM, CPZ, CLCN6, IDH1, LPCAT3, WDR45B, SIX5, OR6C68, FAM111B, LTBP2, ENTREP1, BTLA, CCDC92, FRZB, YJEFN3, PELP1, KCNU1, AP1S3, TACC1, SLC25A3, MTX1, GABBR2, CHD4, SPTAN1

Column: cd-21-0291_supplementary_table_4_suppst4.xlsx-GBM065_Re-1-Gene_Name
Caption: Click here for additional data file
Genes (689): SECISBP2L, NUMBL, CLCNKA, RGMB, TUT7, PPP1CB, DST, RGPD3, CLCN6, MROH2B, PCDH11X, ZNF776, GBX2, ZNF532, KPNB1, KCTD15, YBX3, TOP1, UBXN11, THRA, RPS13, ZBTB24, RBBP5, HOXA7, MAN1B1, SEC24C, PMEPA1, ACACB, GGN, FSD2, NDUFAF3, CCDC120, ERCC6L, FKBP4, CPZ, TM9SF2, HOXD9, FCMR, ZDHHC13, LPAR4, LIN7C, ABCB4, LIMK2, MMP15, TRAPPC8, SYNJ2BP, CRTAM, CSMD2, GMEB2, KIAA1549, APPL1, FAT2, ATP2B3, ITPR3, FAM135A, TSEN54, RBFOX2, ANKMY1, SYT13, GUCY1A1, TRAPPC6A, SLC12A7, ZNF746, PPFIA2, PUS1, KMT5A, NR2F6, CENPE, SPATA7, AEBP2, NINL, GABBR1, GABBR2, FFAR4, NHSL2, LGI4, PRPF3, METRNL, SBF1, DHX37, ESRP2, TSPAN2, ARMC9, CDA, ZNF175, GAB1, MYT1, ADRA1B, NFKB1, MAP2, EXD2, NKIRAS2, STK11, SRRM4, PCDHGA1, EPHB1, TET3, FOLH1, OTUD6A, C11orf16, GALNT10, OR51S1, EPC2, BBS4, CARNS1, POU3F4, FYRD1, TEP1, SORCS2, ROBO3, TTLL5, ATXN2L, PALM2AKAP2, ITGA3, PKDCC, RNF213, GGA3, DYRK3, RASIP1, ANKH, CCDC92, CALHM1, ALG9, MYBPHL, SPATA4, FLNC, XXYLT1, STXBP3, PANX2, HNRNPA1L2, SLF2, DDX42, CHD1L, IDH1, ASAP3, NTN1, PCDHGA3, CHD8, FLACC1, CTBP1, KANK1, SNCAIP, SYNE1, E2F2, MIDEAS, FHIP2A, CATSPERT, PCDHA3, IPO9, SKIC8, PTPRU, IRAK1, ZDHHC23, RPRD2, RPS18, LEFTY1, MAFA, NCOR1, GTF3C5, MSH6, TLR4, PCDH19, MROH7, HIVEP1, ECE2, SEMA4A, SPTBN1, ZFP30, PPCS, ASPM, IFT140, CDH17, SIRT3, TRABD2A, BAIAP2L2, TRPC3, SZT2, BTBD18, DZIP1L, NF1, SLC25A10, WWC1, NIPSNAP3B, NCOA6, STX10, NOL8, PTK2, SH3RF2, NECAB3, VIT, CDC42BPG, PRPF8, NKTR, ASPHD2, WDR26, SBF2, TNFRSF9, FRMD7, ZNF689, FZD9, SLC25A3, FNIP1, CREB3L1, ZSWIM8, CGAS, RAP1GAP, IPO4, PTGR3, TBL1XR1, LCN10, TAF1L, DEF8, KBTBD3, ZNF202, ERCC5, HSPA6, SYT16, HTR1B, TPO, ADRM1, TAF1B, PPP1R15B, ATP6V0A2, SIRT5, MKRN3, HIF3A, YJEFN3, AOX1, ZNF638, SEC23IP, TTYH2, MINAR1, GATAD2A, SLC12A4, SOX5, PCDHGC3, MTX1, MANEAL, SIPA1L2, PM20D1, GDF15, ZNF385D, PDK4, OLFML1, CDKN1C, TELO2, ZNF236, KYAT1, LIPE, MYH6, SRPK2, ARHGAP27, SGMS1, A2M, C1QBP, HS3ST3A1, URB1, CSGALNACT1, RHBDL3, C1QTNF5, STIM1, SSTR5, TRIM56, ZNF268, MFN2, OSBPL1A, NDUFS2, CCDC71, NOP14, CPM, AKAP11, SMURF1, TSPOAP1, LPIN3, CCNA1, SULT6B1, NR2F1, ENTREP1, CFAP44, VCAN, CFAP100, A2ML1, XPNPEP2, NIM1K, FAM43B, CRMP1, FOLR3, LRP2, HIP1, GGT6, EFR3B, PODXL, DUSP14, SOCS1, MAML3, JMJD1C, CTU2, DOP1B, GMIP, PCDH12, PCDHAC1, NR2C2AP, CSPG4, ELMO1, POLR1A, ZBTB26, NDUFAF2, FMO4, SPTB, QRICH2, DDX59, AREL1, KIF2B, SLC25A21, PPP1R12C, KLHL5, FASLG, USP10, PRND, CDH23, PHF14, ADGRL2, SIM1, PMF1-BGLAP, TWIST1, PAK1, ACBD4, LPAR3, SPTAN1, ATRX, TNK2, CPAMD8, OPLAH, NUDT13, INPP5F, DDX55, HCFC1, SLC6A12, MAGEB1, ALS2, PLXNA2, FOXC2, ZNF33A, LRRC74A, NLRP1, PCDH8, DENND5A, SLC27A4, PRKD2, MAP3K9, SMC3, CACNA1S, ACSL3, PIK3CD, EIF3F, ITSN1, TUBG2, AGO2, PLEC, ZNF576, GUSB, LNPK, OR1L3, AP5B1, KCNH7, THAP9, NUP107, MYO7A, SIX5, LRRC8B, YARS2, REPIN1, KMT2E, MAPK8IP2, CC2D1A, PER3, TIMD4, POU2F2, ZSCAN10, NAV2, CCDC144A, BCAN, FNDC3A, VWA8, IL36A, BTLA, ZMIZ2, LMO7, PTPRT, NSUN5, SFTPC, CFAP91, BECN1, DISP3, SEC23A, MUTYH, KASH5, SP100, GNPDA1, AGAP3, WSCD1, OTUB1, DAB2, C11orf58, DYNC1H1, GNA15, IQGAP1, PIWIL2, ATP6V1B2, AMPH, BCORL1, FER1L6, MEX3D, TENT4A, SQSTM1, FAT4, ACTRT2, ZNF140, CDC42EP5, PTPN23, ASB9, EGFLAM, BUB1B, IER5, TXLNA, SATB2, IRX2, TMEM147, DCHS1, NRP2, IL23R, CASKIN1, CBARP, CARD10, TGM6, MRPL53, PKD1L1, RAB3C, SP3, KCNK6, NPR1, SUGP2, CCKBR, OR9A2, RGL3, ACTL7B, SIRPD, IRAK4, AKAP12, LTBP2, KLK2, SEPTIN3, ARL6IP6, PELP1, DMXL2, ZXDB, BFSP1, STK11IP, ZFYVE16, JPH3, PAX3, ZC3H12B, CRB2, EPN1, SEPTIN4, APBB3, TRPC4, XYLT1, PPFIA4, ZCWPW1, ITGA7, ZNF253, YTHDF1, CEP192, GHDC, DENND4A, EGR3, SLC22A8, LHX2, EHBP1L1, LRMDA, ZNF646, SLC9A3, SERTAD1, CNTNAP3, GRM5, TACC1, SLC16A6, ADGRB3, OR4D1, SMARCA4, BCL2L2, NANS, NECTIN2, VPS45, ANKHD1, GCKR, DYNC1I1, MTSS1, NRTN, RUNX1, EPHX3, TPM3, ACTL9, CARD8, SLC60A1, PTCD1, NEDD4, PHYHIPL, RANBP2, TAF1C, CYP2J2, PLEKHM2, OR6C68, RFC1, KIAA1217, SCN8A, COL18A1, LSMEM1, CLASP1, SHC2, REN, GPATCH2, TULP4, ANOS1, TAB2, MRPL19, PCDH1, AP1S3, MUC17, COL6A3, ECEL1, H2BC14, KDM3B, HRAS, PVRIG, SRMS, SULT1C4, CHST7, TMEM200A, NIPA2, GABRG2, PPARGC1B, SLC35D2, ORC2, ZNF407, UBR4, ADCY2, MMP14, OLFM3, METTL3, COL28A1, CCT6A, MYSM1, ANKS6, CDK12, SCYL2, LACTB2, TUBB8, PKNOX2, LAMC1, SMG1, ZNF629, HSPG2, UPP1, ITIH4, RCL1, MED23, MX2, SORBS1, CREB3L2, HSF1, NMNAT1, MLXIPL, FASN, BEST3, UBA1, TMPRSS5, COL27A1, NOD2, IGDCC4, HIRA, TTC28, TMEM219, DLG4, TCEANC2, FHOD1, ARHGAP6, PLCB1, DGLUCY, FRZB, CHKB, MADD, CFAP410, LAMA5, TP53, RXFP3, SPTLC1, NRXN3, DEF6, ERBB2, FLYWCH1, ATL1, BSN, RNF19A, FAM111B, PARP12, NCKAP1, ZGRF1, SYNE2, ITGAX, HDHD5, REXO5, WDR45B, NUMA1, HOOK2, PCDHA1, DAPP1, SETD4, ALDH4A1, FGFR2, ADAM8, NHERF4, EPB41L4B, ARHGEF2, ARFGEF3, MTMR4, UNC5C, CHPF2, SCNN1G, TMEM150C, LPCAT3, KCNU1, ARMC2, CLU, SH3PXD2A, ANKRD44, TYSND1, SLC39A8, IFI16, FBXW2, LDB2, BCL7A, CHST3, SPANXN1, PCDHGA9, KHNYN, ACSS2, PAX4, ADO, FMNL3, ACVR1B, HERC3, TCTN2, CRYBG1, CHST8, ITGB4, BRINP2, COL26A1, SHOC1, FANCI, EMSY, UGT1A1, LPL, BDNF, TMEM214, SON, LURAP1L, SUPT5H, VSIG1, TRAT1, TJP3, AFF2, SOAT2, ADRA2A, CHD4, MYADML2, FAM120C, SLIT3, ATN1, RASAL2, ZFYVE26, OSBPL11, CHRNA9, MYO1G, SLC24A5, GALR3, ASTN1, MTHFD1L

Column: cd-21-0291_supplementary_table_4_suppst4.xlsx-GBM065_Re-3-Ensembl_Gene_ID
Caption: Click here for additional data file
Genes (769): NEURL1B, MTOR, PXDC1, DEF6, ARHGAP29, MED12, KRT74, RBM5, RTCA, TMEM44, PKD1, NOP2, SND1, ARID2, ZKSCAN7, TYRP1, ACOXL, BAZ2B, ATG2A, SPANXN1, SGSH, TCF25, RHBDD2, P3H1, PCDHGA5, ZSCAN12, ATP5F1A, ZNF33A, DNASE1L2, MNX1, TAF6, ARHGEF2, PLA2G6, ZNF600, IGFBP1, TWIST1, NAA30, ATXN2L, EHD1, TRAT1, EP400, C1QTNF4, ZNF746, ATR, ZWILCH, SYBU, MROH2B, CFAP100, ATP6V0A2, TRMU, NPTXR, GUCY1A1, KIR3DL3, PTPN6, JMJD6, DROSHA, PNISR, VIRMA, DHRS2, DNAJC1, SYNJ2, FBLN5, EPAS1, ANK3, TBL1X, MYO3A, MRPL37, FAHD2A, SLC23A2, OTUD7A, CMTM7, ALS2, TDRD6, HPCAL4, ADAM28, MAN1C1, BIRC6, MAP1B, FAM43B, VWA5B2, SEZ6L, SOCS1, PREB, FGD6, DDX55, NXF1, UTP3, VPS45, FRMD3, THAP10, TLN1, PRSS23, PLA2G2F, SLC2A7, ZSCAN16, PLXNC1, SNAP47, TMEM53, RXFP3, HINT2, HK2, MUC17, SLC2A8, TESMIN, SCARA5, HERC1, CSRNP1, FHIP2A, LPAR3, SPATA4, BFSP2, FCGBP, GZMM, SLC6A14, ZDHHC7, HNRNPC, TRIM41, SYNDIG1, TRIL, SEMA3B, CAPZA1, MFAP4, TIMM10, DNMT3A, RNF34, UBALD2, DAPP1, BIRC2, VIPAS39, POU2F2, ZNF687, NOXRED1, NBEAL2, TUT7, MACF1, EPHA1, MDP1, GALE, ANXA6, COPS7B, SCN3A, SLMAP, KCNJ9, PRMT7, PPP2R1B, AARS2, STARD7, COQ8A, ZSCAN10, KCNK16, TOMM20L, ALPK3, ANKRD63, PACS2, MRPL24, KCTD15, CEMIP, ALG9, KIAA1549, C12orf42, PEX6, FADS2, IMPDH1, KLHDC1, TRIO, CDK13, KLHDC7A, NBAS, PIK3CD, PCDHGC5, SEMA4A, P2RY14, SS18L2, MYD88, BTBD7, RGPD3, NUP107, NPNT, UACA, MRNIP, GIPC3, SLIT1, TRMT11, DNAH9, SFI1, GNA11, DNAJC16, VPS13D, PIDD1, SELENOH, ZFYVE26, ZNF107, ERCC5, FADS3, ITGA3, KIF15, MCFD2, MRTFB, APPL2, ZBTB33, LAMA5, CASKIN1, DPP4, KRI1, IDH1, PCDHGC4, OR5K1, STRN, GNAS, C19orf44, SRXN1, OR6C68, NCAPG, RHOH, NRXN3, PTDSS1, KLHL22, MS4A2, CREBBP, FOXO6, MAGEE1, PPP1R18, MFHAS1, BEST2, KIR2DL3, IBTK, ERBB2, MMP23B, KIAA0586, NANS, VWA1, AOX1, VAV3, TAF1, ATRX, DGLUCY, SPZ1, CPEB1, FMNL2, PIK3R4, H1-2, ADRA1B, LURAP1, LIN9, IFT88, LRP1, GPC1, DIDO1, KCNB2, HNRNPA1, RBFOX2, EPC1, PRPF3, MAGEL2, CLEC16A, NOD2, PIAS4, RBCK1, CLCN3, DGKH, PTCRA, TIMD4, SCMH1, HAPLN3, CCDC120, NCKAP1L, DCANP1, RPS6KA5, FLYWCH1, DYNC2I1, MRPL14, CELSR3, CCDC116, SZT2, SULT6B1, BRAF, ITPR2, POLB, PHKB, DYRK3, SLIT2, VPS53, ZNF576, CLMP, CAPN10, SCN8A, PHIP, ANKS4B, ZNRF3, SLC22A8, GDPD2, PRKD1, AGER, MAP3K12, ALOX15B, TACC1, TMEM200A, CCKBR, CCDC71, TNS1, LTBP1, BBS4, QRICH2, FOXB1, TMEM67, TMBIM1, PCOLCE, TAPBP, AMPD1, GPC2, RERE, FAM171A2, NOL10, COL14A1, RYR3, ARID1B, VPS18, GON4L, HECTD2, EPS8, FZD9, GLDN, ATXN7L1, ITGAV, PCDH12, CD209, UST, VWA8, BUB1B, PLAAT3, BAIAP3, ACVR1B, TNK1, FOS, CCNJL, PLEC, HMGCS1, SRRM4, JMJD8, ZMAT5, EGFLAM, NPR1, C1orf167, CLIC2, RTN3, UPF1, GFRA2, CLU, EPHB3, PRKCE, PGM2L1, UGT1A7, CD180, PALB2, DST, MLF1, AP1S3, TRPC4, DZIP1L, MPV17L2, TAF5L, PLAGL2, OBSCN, REV1, GCN1, PRPF19, CEP78, NRDC, FER1L5, ERRFI1, PCDHGA1, TBXT, CYP2J2, CCHCR1, TIMELESS, PRORP, ATM, MSH6, ZXDB, ODAD1, FLNC, USP19, OBP2B, PHF8, UGGT2, GPR108, COX5A, PCBP4, PACS1, ETNPPL, ENTREP1, CYTH4, CHST3, AMIGO3, ALDH2, DEFB136, TCF15, RNF40, COL20A1, VARS1, MYH7, TNPO3, SEC23A, FLII, RPS18, LRRC8E, PITPNM2, PLEKHG4B, THOC6, KRT76, NOB1, KDM5C, TAF1C, ARC, TFR2, TOX4, PTPRA, TLCD1, KANSL2, CCDC178, TMEM132A, ESYT3, PDK4, SLC38A1, MPRIP, PHKG2, AMPH, CNOT12, CTU2, WNT9B, IRF2BP2, TBL3, NF1, AR, ZNF382, STRA6, ZFYVE16, EMILIN2, SERINC1, PPP1R21, CFAP74, AFF2, NCLN, TGM5, ADGRB2, ATXN2, CHST7, INTS6L, CDC42BPG, LMO7, UPP1, KDM3B, MINAR1, MGAT4C, CPA1, SPATA31H1, PTGR3, KCNQ2, SLC12A7, INTS2, CCDC110, FUT4, ANKRD13D, AKNAD1, SLC9A2, RAB10, DTX1, ATF4, OR7C1, SPTB, EGF, EPHX3, EXTL3, ASB11, ITGAM, IL17RD, FEM1A, APBB3, THOC5, GBX1, LIPE, AEBP2, VTI1B, NUP210L, TGS1, FKBP4, DLG4, TBC1D1, DHX58, CFAP36, RAB6A, HDAC2, DMP1, ADAM8, MFSD12, LURAP1L, MTHFD1, TMEM181, PYCR3, TMEM65, TOPBP1, MCMDC2, GABRG2, ICE1, SLFN11, ANK2, MFN2, PON3, LRRC74A, HIF3A, KLC1, TOP2A, LPL, TEP1, CYB561, PTPRM, ABHD17A, AIMP1, TJP1, EFCAB6, EDNRB, USPL1, SCG5, PI4KA, TBC1D9B, OR1J1, PSMC5, RAB11FIP3, STIM1, CDK5RAP2, SLF2, CACNG2, CYBRD1, PDCD4, H2BC14, RUVBL2, TPCN1, SLC39A8, NR2F1, C3, REN, MED30, DENND1C, RUNX1, NCAPG2, RTL1, MLXIPL, CCDC50, PCDHA4, TP53, KLHL5, IPO9, RASAL1, MBD5, ZC3H13, INHA, CD6, BARHL2, TSHZ1, DYNC1H1, BFAR, NDUFAF3, FOLR2, ARFGEF3, SLC35F3, GPR161, ACSL3, HAMP, HMCN1, WRAP53, LRP6, BTBD18, UBQLN1, UFL1, LOXL2, RASGRP2, BSN, FRS2, PIGQ, ZNF232, TIPARP, NTN1, INPP5B, GTPBP1, CELSR2, BRD8, POLR1A, CTAGE9, C11orf16, EPS8L2, LHFPL5, MTHFD1L, SNAPC4, ETV1, NIBAN2, TEX15, DVL3, PXDNL, PRKDC, MAST2, TPPP, TCF7L1, UBIAD1, FASLG, DCAF12, IL20RA, AGAP6, QTMAN, TAB2, MYO10, SATB2, SYNE1, TET3, ZNF449, MYO5C, CD33, RECQL4, MYO18A, XPC, NLGN2, THRA, CACNA1I, ABHD16A, RALY, UPF2, STARD13, CACNA1D, ZNF426, NCOA6, MYH6, RAD9A, PNPLA2, EGR3, NFKB2, EML1, EIF4G1, UBR4, EIF3F, YTHDF1, CRTAC1, GTSE1, R3HDM1, LRRC28, SLC35C1, FAM135B, ZBTB9, CCDC92, TRPV2, NOS3, SLC10A2, NAPEPLD, ZEB1, FCMR, SLC12A4, HTT, NPPC, PRKD2, CAMKK1, SERPINE1, ZC3H12A, ADNP2, RFPL1, KRT6A, PHYHIPL, LHX2, PCDHGA11, TUBGCP6, ATF6B, MRPL17, ADGRA3, CMTM4, NOMO1, ZNF629, DNAI3, ILRUN, C19orf47, MYO16, ADGRL3, FJX1, BRPF3, POMT2, ALPK1, DPYSL2, IMPDH2, RFC1, FRMPD1, GON7, GDPD1, LRTM2, CCM2, ZNF439, SLC44A3, PARP12, NUMA1, CDC6, CDA, ACACB, PCDHGA9, SSTR5, GGT5, ROBO2, NWD1, ARID1A, AMER2, NDUFAF2, NDST1, DENND4B, ACD, XDH, BATF2, RFX7, ZNF287, FYCO1, MYO9B, KRABD2, AHSG, PPT2, UTY, SLC25A38, OR13C5, SLC27A4, TMEM121B, PRND, C4orf36, SEPTIN11, PRKAA2, HPF1, RGL3, PIR, ZGLP1, ADO, SLC38A2, ZNF394, WDR7, FBXO33, ENTPD1, PNPLA3, NFKB1, GMPS, PAK1, TARBP1, MED14, KANK1, TNFRSF10D, RALGDS, EMSY, PELP1, BLTP2, CNOT1, TGM6, RIGI, RBL1, SSH1, SERPINB6, LRP11, DOCK10, METTL25, DICER1, ELF4, HERC2, HNRNPL, CXCL1, SLFNL1, FAT2, BAIAP2L2, SULT1C4, CTTNBP2, SLC26A7, EFS

Column: cd-21-0291_supplementary_table_4_suppst4.xlsx-GBM065_Re-3-Gene_Name
Caption: Click here for additional data file
Genes (770): ZNF287, TEX15, DPP4, PPP1R21, KCTD15, NLGN2, ZNF33A, PIK3CD, LHFPL5, TACC1, RBCK1, GIPC3, PHKG2, DPYSL2, TGS1, METTL25, SLC6A14, SERPINE1, RAB10, TMEM44, MED30, VAV3, RBM5, TGM6, AGER, IBTK, TRIM41, PCDHGC4, NPTXR, OR6C68, ADGRL3, PNPLA2, TRAT1, SSTR5, DNAI3, OBSCN, THOC5, ZFYVE16, TDRD6, ATXN2, PIR, SLC23A2, ARID2, CCHCR1, TPCN1, PTPN6, KRT76, EMILIN2, OR13C5, ZXDB, INTS2, THRA, ZNF600, MED12, DCAF12, RIGI, KLHL5, RBL1, SYNE1, FLYWCH1, AARS2, NWD1, FBLN5, SEZ6L, KIR2DL3, FMNL2, ATM, SPATA4, PIDD1, KCNK16, PNPLA3, MYO16, RXFP3, NCLN, STARD7, NRDC, SNAPC4, CPEB1, FAM43B, INPP5B, GALE, ZSCAN16, PPT2, SLC44A3, IL20RA, ZNF232, MRNIP, HAMP, MPV17L2, SCN3A, ZMAT5, RASAL1, TUBGCP6, FLNC, MINAR1, TIMELESS, PI4KA, NCAPG, PCDHGA5, SPTB, BFAR, GNA11, SNAP47, KANK1, AHSG, AMIGO3, TNS1, PLEKHG4B, ENTPD1, NFKB1, TBC1D9B, RYR3, DIDO1, ARHGEF2, CD209, TLN1, TRIL, MRPL14, EPHX3, PPP2R1B, TOX4, BUB1B, NR2F1, NOB1, NUP107, NANS, GON4L, ELF4, PARP12, SGSH, MYO3A, MYO5C, GON7, SLC35C1, NDUFAF2, DVL3, PALB2, MLF1, FAHD2A, KIAA1549, DDX55, TBXT, PEX6, RGPD3, ADAM8, DST, EFCAB6, CDA, STRN, CD33, LRRC28, TOMM20L, SSH1, FCMR, NOP2, GDPD1, TEP1, MED14, FADS3, JMJD8, TMEM53, OBP2B, DAPP1, SCARA5, NF1, MYD88, PCOLCE, EDNRB, STRA6, LIPE, SERINC1, GFRA2, LIN9, PACS2, SULT6B1, SZT2, TRMT11, H1-2, RNF40, VWA5B2, ALPK3, SLF2, SYBU, BFSP2, RGL3, DOCK10, TBL1X, MTHFD1, EGR3, KIF15, LPL, ZBTB33, PITPNM2, STARD13, SLC35F3, EPAS1, AR, EGF, ZNF576, LRRC74A, MACF1, SPATA31H1, TRPC4, PRKCE, RUVBL2, ASB11, CACNA1D, OR7C1, SERPINB6, ACOXL, CACNG2, SEMA4A, REN, FRMD3, ZNF746, HPF1, TMEM65, RFPL1, MAP3K12, PCDHGA1, AKNAD1, FOXB1, NBEAL2, TP53, NDST1, EXTL3, PRKAA2, HERC1, TAF1, ZBTB9, FLII, THOC6, SLC2A8, SULT1C4, PAK1, DNAJC16, MYH6, GUCY1A1, ANK3, PRKD1, LAMA5, RHBDD2, HIF3A, DTX1, GMPS, PXDC1, SS18L2, EPS8L2, MPRIP, SFI1, BRAF, BTBD7, LRP1, YTHDF1, FGD6, XPC, DYNC1H1, SLFNL1, NFKB2, CTAGE9, PREB, PRKDC, CSRNP1, TMBIM1, ARID1A, PCDHGC5, MTHFD1L, KRABD2, CLEC16A, SPZ1, HNRNPC, HERC2, CD6, FEM1A, TESMIN, ZC3H12A, ADO, ZWILCH, SLC38A1, UGGT2, NPR1, GPR161, LRP11, GGT5, HINT2, LRP6, ATXN7L1, GTPBP1, NCKAP1L, UBR4, FJX1, DEF6, ZNF439, DROSHA, PACS1, TBL3, GABRG2, GZMM, NAPEPLD, NRXN3, KRI1, POU2F2, HK2, ZGLP1, PLAAT3, SLC26A7, ATF6B, H2BC14, ATP5F1A, C4orf36, SLC27A4, PLAGL2, IMPDH2, ZNF449, COPS7B, FER1L5, DLG4, TJP1, TOPBP1, SEPTIN11, MRPL17, ITGAV, EPC1, PPP1R18, CASKIN1, CYP2J2, TRPV2, NOXRED1, OTUD7A, KLHL22, KLC1, PLEC, ARHGAP29, TARBP1, RTL1, CHST7, CCDC120, PTPRM, KDM5C, CYB561, APBB3, SRXN1, KDM3B, TMEM200A, HDAC2, REV1, NUMA1, LPAR3, ARID1B, MTOR, NXF1, PTGR3, ATR, RPS6KA5, CCDC178, KLHDC1, GPC1, PRMT7, ZNF382, COQ8A, TLCD1, NIBAN2, IDH1, FRS2, AMPH, BTBD18, PIK3R4, BAIAP2L2, GBX1, PSMC5, NPNT, VTI1B, SEC23A, FYCO1, SCMH1, OR1J1, CREBBP, SATB2, NOL10, R3HDM1, PRORP, LRRC8E, CRTAC1, AEBP2, FCGBP, MYH7, TNPO3, PCBP4, PDCD4, BEST2, KCNQ2, FADS2, MAP1B, ADAM28, ITGA3, HTT, PRND, ADGRA3, TSHZ1, ATG2A, PLA2G6, FOXO6, FAM135B, C3, ALDH2, MLXIPL, PGM2L1, CCDC71, SLC25A38, CLIC2, TYRP1, MBD5, NOD2, CCDC116, PTCRA, BRD8, ACACB, EFS, AIMP1, UPF2, MROH2B, CCM2, AMER2, THAP10, SELENOH, KLHDC7A, NOMO1, EGFLAM, ZNF426, ZDHHC7, MRPL24, CFAP36, TMEM67, DENND1C, MMP23B, LMO7, MFN2, PXDNL, FHIP2A, ANKS4B, C12orf42, LTBP1, MAN1C1, RUNX1, PCDHA4, CMTM4, PHKB, ICE1, CNOT12, CFAP74, ANKRD63, SLC38A2, ADNP2, PON3, RERE, PRSS23, ERBB2, SLMAP, MAGEE1, CELSR3, DYRK3, CYBRD1, IRF2BP2, SYNJ2, ALG9, P2RY14, RNF34, PYCR3, CTTNBP2, POLB, BIRC6, WRAP53, TRIO, TBC1D1, PCDHGA11, FUT4, EPHB3, EMSY, CCKBR, DYNC2I1, PIGQ, HNRNPA1, FAM171A2, CNOT1, CMTM7, ABHD17A, GLDN, COX5A, FZD9, AP1S3, KIR3DL3, LRTM2, RALY, RAD9A, WNT9B, IL17RD, ITGAM, KIAA0586, NDUFAF3, RPS18, HAPLN3, CHST3, MYO9B, RBFOX2, DICER1, ETNPPL, C11orf16, RTN3, XDH, TMEM121B, GCN1, SLC39A8, HECTD2, APPL2, CEMIP, ALS2, C1orf167, QRICH2, KCNB2, COL14A1, ZC3H13, MRTFB, DNAJC1, OR5K1, UBALD2, SRRM4, MAST2, UFL1, SND1, MRPL37, NPPC, MNX1, INHA, BLTP2, POMT2, BSN, CCDC92, BARHL2, NTN1, SLC12A7, TOP2A, RHOH, SOCS1, GDPD2, TMEM181, VPS13D, ACD, SLIT2, HMGCS1, MFHAS1, PTPRA, EP400, CXCL1, MAGEL2, CACNA1I, ZNF687, TIPARP, TAPBP, EHD1, RASGRP2, ITPR2, PTDSS1, RFX7, PCDH12, ZNF107, TNK1, CELSR2, NOS3, UGT1A7, PHF8, SLC22A8, AGAP6, SLIT1, HMCN1, ZSCAN10, HNRNPL, SLC10A2, DENND4B, EPS8, ZSCAN12, FKBP4, VPS18, SYNDIG1, KCNJ9, LURAP1L, KANSL2, CAMKK1, CFAP100, KRT6A, ATXN2L, TAF1C, PRKD2, PDK4, SCN8A, IPO9, ENTREP1, MDP1, DHRS2, FBXO33, CLMP, CDC6, NAA30, EIF4G1, TNFRSF10D, WDR7, VIPAS39, ACSL3, MSH6, ALOX15B, BAZ2B, PRPF3, ERCC5, ZFYVE26, ZEB1, ATP6V0A2, VIRMA, DMP1, PKD1, QTMAN, TIMD4, MYO10, MS4A2, TGM5, ATRX, ANK2, PELP1, TFR2, CPA1, SEMA3B, MCFD2, VWA1, TRMU, ERRFI1, KRT74, DCANP1, CEP78, CYTH4, FRMPD1, EPHA1, RECQL4, SPANXN1, CLCN3, UBQLN1, NCOA6, DGLUCY, ALPK1, C1QTNF4, ABHD16A, IGFBP1, VPS53, DEFB136, SLFN11, ACVR1B, ZNF629, TUT7, DNAH9, UPP1, BBS4, NBAS, POLR1A, TAF6, CDC42BPG, DNASE1L2, CDK5RAP2, DZIP1L, CLU, AMPD1, FAT2, SLC12A4, TCF15, MYO18A, PLXNC1, ESYT3, ANKRD13D, EIF3F, PLA2G2F, ADRA1B, ILRUN, USP19, PNISR, USPL1, TIMM10, ZNF394, PIAS4, P3H1, ODAD1, PRPF19, EML1, CCDC110, ATF4, UPF1, TWIST1, PHIP, LURAP1, CCDC50, SCG5, ROBO2, NEURL1B, UST, BAIAP3, CDK13, MUC17, FOLR2, ZKSCAN7, PHYHIPL, TPPP, FOS, ADGRB2, PCDHGA9, ARFGEF3, TAF5L, ZNRF3, GPR108, ARC, AOX1, TET3, RAB6A, GTSE1, DNMT3A, LOXL2, DGKH, LHX2, SLC2A7, CTU2, NCAPG2, MFAP4, TAB2, RALGDS, C19orf44, VARS1, SLC9A2, RFC1, VPS45, NUP210L, UACA, TCF25, ETV1, COL20A1, BIRC2, TMEM132A, STIM1, C19orf47, HPCAL4, JMJD6, MGAT4C, CCNJL, KLHL23, CAPZA1, UBIAD1, BRPF3, UTP3, MFSD12, AFF2, MCMDC2, INTS6L, DHX58, CD180, BATF2, CAPN10, TCF7L1, GPC2, IMPDH1, RTCA, UTY, VWA8, FASLG, RAB11FIP3, GNAS, ANXA6, IFT88
